Paper: PMC9719028
Gene lists read by software from the paper's tables and supplementary files (Rummagene). Names were converted to human gene symbols, whatever the organism studied; row order is not kept.

Column: LSA-2022-01629_TableS4.docx-0-Protein
Genes (5): SLC49A4, SLC19A2, UBC, GAPDH, SLC19A3
